Paper: PMC4290615
Gene lists read by software from the paper's tables and supplementary files (Rummagene). Names were converted to human gene symbols, whatever the organism studied; row order is not kept.

Column: 1471-2164-15-S9-S4-S1.xlsx-Table_S12-Unnamed_3
Caption: Genomic DNA was obtained from a blood sample of a male Marwari horse (**1**)  Additional file 1  Click here for file
Genes (183): ABHD12B, ADGRE1, AGGF1, AKAP11, AKAP7, AKNA, ALDH3B2, ALOX15B, ALPK2, ANKRD34B, ARMC3, ARMH4, ATF7IP, ATG2A, AURKA, C1orf94, CADM4, CASP6, CAVIN1, CCDC9, CD33, CDK18, CDK7, CDX2, CEACAM3, CEP131, CEP295NL, CEP85L, CLEC4G, CMYA5, CSF2RB, CUEDC1, CYP20A1, CYP2B6, DCUN1D2, DGKE, DGKG, DGLUCY, DMGDH, DNAJC22, DPEP3, DST, ECPAS, EFCAB6, EFHC1, EIF2A, EMSY, EPAS1, ERRFI1, EXOSC10, FAM13C, FAM229B, FYB2, GABRR3, GCSAML, GGTLC1, GHRL, GIMAP7, GMIP, GML, GP2, GPR108, GPR63, GRK4, GSTA1, HAGHL, HAP1, HAPLN2, HIVEP3, HLA-A, HLA-B, HLA-DRB1, HSPBAP1, HSPG2, HTR6, IFI44, INSM2, INTS1, IQCN, IRF2BPL, JMY, KANSL2, KIAA1586, KRT1, KRT76, LAMA5, LAMC2, LCN9, LRFN4, LRRIQ4, LTBP2, LZTR1, MAMDC4, MAST3, MCM10, MCM9, MICAL1, MRPS27, MST1, MYLK4, MYO5B, MYO7A, NCAN, NDC1, NFKBIA, NPPB, NRIP1, NSUN4, NT5E, NUAK2, NUDT7, NWD1, OR10AD1, OR10G2, OR2C3, OR2G2, OR2K2, OR7D4, OR9I1, OSBPL10, P2RX6, PARP14, PARP4, PDCD11, PDZRN4, PKP2, PLD3, PLEC, PLK2, PLK5, POLB, PRG3, PRRT2, PRSS16, PRXL2C, PTPRO, PXDNL, PYROXD1, QRSL1, RESF1, REV3L, RFPL4B, RIOX2, RMDN2, RPUSD3, SERPINA1, SERPINB12, SERPINB8, SF3A2, SH2D6, SHOC1, SLC26A8, SLC5A10, SLC7A4, SMC2, SPACA4, SPHKAP, SPMIP7, SPTBN5, SPZ1, SUGP2, SUN1, SYTL1, SYVN1, TBC1D17, TBC1D2, TCAIM, TEKT4, TM4SF18, TNIK, TRAF3IP2, TRIM14, TRIP10, TSHZ1, TTC34, TYMP, VIPR1, VSTM2L, VWA8, ZBTB38, ZDHHC5, ZNF592, ZZEF1

Column: 1471-2164-15-S9-S4-S1.xlsx-Table_S12-Unnamed_4
Caption: Genomic DNA was obtained from a blood sample of a male Marwari horse (**1**)  Additional file 1  Click here for file
Genes (185): ABHD12B, ADGRE1, AGGF1, AKAP11, AKAP7, AKNA, ALDH3B2, ALOX15B, ALPK2, ANKRD34B, ARMC3, ARMH4, ATF7IP, ATG2A, AURKA, C1orf94, CADM4, CASP6, CAVIN1, CCDC9, CD33, CDK18, CDK7, CDX2, CEACAM3, CEP85L, CLEC4G, CMYA5, CSF2RB, CUEDC1, CYP20A1, CYP2B6, DCUN1D2, DGKE, DGKG, DGLUCY, DMGDH, DNAJC22, DPEP3, DST, ECPAS, EFCAB6, EFHC1, EIF2A, EMSY, EPAS1, ERRFI1, EXOSC10, FAM13C, FAM229B, FYB2, GABRR3, GCSAML, GGTLC1, GHRL, GIMAP7, GMIP, GML, GP2, GPR108, GPR63, GRK4, GSTA1, HAGHL, HAP1, HAPLN2, HIVEP3, HLA-A, HLA-B, HLA-DRB1, HSPBAP1, HSPG2, HTR6, IFI44, INSM2, INTS1, IQCN, IRF2BPL, JMY, KANSL2, KIAA1586, KRT1, KRT76, LAMA5, LAMC2, LCN9, LRFN4, LRRIQ4, LTBP2, LZTR1, MAMDC4, MAST3, MCM10, MCM9, MICAL1, MICAL2, MRPS27, MST1, MYLK4, MYO5B, MYO7A, NCAN, NDC1, NFKBIA, NPPB, NRIP1, NSUN4, NT5E, NUAK2, NUDT7, NWD1, OR10AD1, OR10G2, OR2C3, OR2G2, OR2K2, OR7D4, OR9I1, OSBPL10, P2RX6, PARP14, PARP4, PDCD11, PDZRN4, PKP2, PLD3, PLEC, PLK2, PLK5, POLB, PRG3, PRICKLE4, PRRT2, PRSS16, PRXL2C, PSMA1, PTPRO, PXDNL, PYROXD1, QRSL1, RESF1, REV3L, RFPL4B, RIOX2, RMDN2, RPUSD3, SERPINA1, SERPINB12, SERPINB8, SF3A2, SH2D6, SHOC1, SLC26A8, SLC5A10, SLC7A4, SMC2, SPACA4, SPHKAP, SPMIP7, SPTBN5, SPZ1, SUGP2, SUN1, SYTL1, SYVN1, TBC1D17, TBC1D2, TCAIM, TEKT4, TM4SF18, TNIK, TRAF3IP2, TRIM14, TRIP10, TSHZ1, TTC34, TYMP, VIPR1, VSTM2L, VWA8, ZBTB38, ZDHHC5, ZNF229, ZNF592, ZZEF1

Column: 1471-2164-15-S9-S4-S1.xlsx-Table_S13-Unnamed_2
Caption: Genomic DNA was obtained from a blood sample of a male Marwari horse (**1**)  Additional file 1  Click here for file
Genes (183): ACR, ADAM7, ADGRE1, AMIGO3, ANK1, APOL6, ARHGEF35, ASCL4, ASXL2, ATM, BANP, BCAM, BCL3, BDKRB1, BFSP2, BOD1L1, BRD8, C19orf44, C2orf69, C5AR1, C6orf163, C6orf58, C8orf33, CACNA1G, CALHM6, CCDC15, CCDC180, CCDC93, CD22, CD300C, CEACAM21, CENPC, CEP126, CETN1, CFH, CLEC4F, CLOCK, CNST, CNTLN, COL7A1, CRP, CSTF2, CTNNBL1, CXADR, CYP3A4, DCAF4L1, DDX54, DHX58, DIAPH1, DOT1L, DRGX, DYRK4, EDN3, EPB41L1, EPHA5, FAM171A2, FBXL8, FBXO22, FCRL5, FETUB, FFAR2, FLNC, FTSJ3, GARIN2, GFPT1, GFRAL, GLIS1, GPR179, HMCES, HOXC10, HPS4, HTR1A, HTR7, HUWE1, ICAM2, IFNL2, IGFBP2, INVS, IRX5, ITPR3, ITPRID1, JHY, KCNK6, KIAA0319L, KIF5A, KLC1, KLK2, KRT7, LDLRAD1, LENG9, LRGUK, LRIT1, LRRC75A, LRRK2, LTBP4, LYPD4, MAMDC4, MAN1B1, MAP1S, MED12, MGAM, MGAT5, MMRN2, MRNIP, MRPL28, MS4A2, MTO1, MUC5B, MYBPC1, MYRF, NTN1, OSBPL10, PALB2, PARP9, PCLAF, PERM1, PHRF1, PKD1, PLEKHA5, PLEKHA8, PLEKHG2, PLXNC1, PPFIA4, PPP1R36, PPP4R3B, PRRT3, PRSS21, PRSS36, PTPRC, PURG, RAB11FIP1, RAB44, RECK, RFT1, RPGRIP1, RTL9, RYR1, SACK1A, SAMD15, SCAMP3, SCIMP, SEC14L3, SERINC4, SERPINA3, SERPING1, SETD1B, SH2B1, SLC25A27, SLC27A1, SLC9A5, SMC1A, SOCS3, SPAG17, SPATA7, SPN, SPTBN5, SRC, SREK1IP1, SSBP4, ST8SIA3, ST8SIA6, STAB2, SUCLG1, SYNE2, TBX3, TF, TICAM2, TMEM205, TMPRSS11D, TNIP2, TNS2, TRIOBP, TTC3, UBE3C, USP31, USP36, VEZT, ZAN, ZKSCAN3, ZNF34, ZNF408, ZNF750, ZNF804B

Column: 1471-2164-15-S9-S4.nxml--Gene
Caption: After annotating the Marwari variants for their known disease and trait information [**2**]  Genetic variants for known traits and diseasesACTN2TRPM1PPIBMYO5ACOX4I1MC1RKITLCORL, NCAPGACN9LAMC2PMEL17HMGA2LAMA3DNAPKZFATRYR1CKMGYS1SCN4ALASP1PROP1SLC36A1SCL26A2EDNRBMSTNSLC45A2COX4I2ASIPDMRT3STX17
Genes (28): ACTN2, ASIP, CKM, COX4I1, COX4I2, DMRT3, EDNRB, GYS1, HMGA2, KIT, LAMA3, LAMC2, LASP1, MC1R, MSTN, MYO5A, PMEL, PPIB, PRKDC, PROP1, RYR1, SCN4A, SDHAF3, SLC36A1, SLC45A2, STX17, TRPM1, ZFAT
